Paper: PMC10947111
Source: Rummagene, which extracts columns of genes from supplementary tables. Genes are given as human symbols even where the study used another organism, and not in the table's order.

Column: HIPO-33-322.nxml-TABLE_1-Gene
Genes (10): APOE DCX EMX2 FOXG1 GAPDH MAP2 NEUROD1 PAX6 PROX1 SOX2
